Paper: PMC9001103
Source: Rummagene, which extracts columns of genes from supplementary tables. Genes are given as human symbols even where the study used another organism, and not in the table's order.

Column: DM2022-5967131.nxml--Gene
Caption: (15.2%, 5/33). Besides, similar expression in cardiac myocytes and in whole blood (6.06%, 2/33) (**Table 1**)  Tissue-specific gene expressionNR4A2CXCL2IL1BIER3PPP1R15ARGS1JUNSOCS3PTGS2G0S2TNFCLEC4DANXA3VNN3TNFAIP6BCL2A1CD163FOLR3FPR2WDFY3FCARLRG1MMP9RNASE1ADGRG3MCEMP1DSC2SLPISLC22A4ABCA1FBN2ARG1PLXDC2OSM
Genes (33): ABCA1, ADGRG3, ANXA3, ARG1, BCL2A1, CD163, CLEC4D, CXCL2, DSC2, FBN2, FCAR, FOLR3, FPR2, G0S2, IER3, IL1B, JUN, LRG1, MCEMP1, MMP9, NR4A2, OSM, PLXDC2, PPP1R15A, PTGS2, RGS1, RNASE1, SLC22A4, SLPI, SOCS3, TNF, TNFAIP6, WDFY3
